Paper: PMC10636866
Gene lists read by software from the paper's tables and supplementary files (Rummagene). Names were converted to human gene symbols, whatever the organism studied; row order is not kept.

Column: 40001_2023_1466_MOESM2_ESM.docx-4-Cytokines
Caption: above-described procedures were of the same high quality as found in the pilot study [**2**]  Additional file 2: Additional results from quality control, differential expression analysis and the enrichment analyses using the GO -and KEGG databases. Figure S2. Histogram of p-values of differentially expressed genes. Figure S3. Volcano plot of differentially expressed genes. Table S1. Enriched GO biological processes from upregulated genes with FDR < 0.02. Table S2. Enriched KEGG pathways from upregulated genes with FDR < 0.02. Table S3. Enriched GO biological processes from downregulated genes with FDR < 0.02. Table S4. Enriched KEGG pathways from downregulated genes with FDR < 0.02. Table S5. Differentially expressed pro -and anti-inflammatory single markers with FDR < 0.05
Genes (35): CD40LG, CXCL1, CXCR3, FASLG, FGFR1, ICAM1, IFNAR1, IL10, IL18R1, IL18RAP, IL1B, IL1R1, IL1R2, IL1RAP, IL1RN, IL21R, IL23R, IL2RB, IL32, IL33R, IL4R, IL5RA, IL7R, NCAM1, PDGFC, TGFBR3, TLR1, TLR2, TLR4, TNFAIP3, TNFRSF10D, TNFRSF18, TNFRSF25, TNFRSF4, TNFSF13B
